Paper: PMC8118755
Source: Rummagene, which extracts columns of genes from supplementary tables. Genes are given as human symbols even where the study used another organism, and not in the table's order.

Column: en-30-2-120.nxml--Gene
Caption: post-run. No products were amplified in water. All the primer sequences are listed in **Table 1**  Oligonucleotide primers and PCR conditions used for RT-PCRNESTINBLBPBMPRIBMASH1NCAMGFAPBMP2BMP4hTERTSOX2GAPDHCD133EGFRMAP2NF200TUJ1
Genes (11): ASCL1, BMP2, BMP4, EGFR, FABP7, GAPDH, GFAP, MAP2, NCAM1, PROM1, SOX2
